Gene lists read by software from the paper's tables and supplementary files (Rummagene). Names were converted to human gene symbols, whatever the organism studied; row order is not kept.

Genes (6): EGFR IL6 REL RELA STAT3 TNF
Column: CAM4-8-4417-s001.docx-0-Gene
Caption: S536, and (b) STAT3 activation (p‐STAT3 Tyr705), as previously described17, 20, 21 and in **supplementary methods**  Click here for additional data file

Genes (28): AGT AKT1 ATF1 BCL10 BCL2A1 BCL2L1 BCL3 BIRC2 BIRC3 CARD11 CASP1 CASP8 CCL2 CCL5 CD27 CD40 CFLAR CHUK CSF1 CSF2 CSF3 EGFR EGR1 ELK1 F2R FADD FASLG FOS
Column: CAM4-8-4417.nxml--Gene_symbol
Caption: produced upregulation of 39 out of 84 analyzed NF‐κB‐related genes (~46%) (>2‐fold change) (Table **1**)  Up‐ or down‐regulated genes of NF‐κB signaling in human hypopharyngeal primary cells under exposure to acidic bile mixture of conjugated bile acids including secondary unconjugated bile acid, deoxycholic acidRELRELARELBRHOARIPK1STAT1TBK1TICAM1TICAM2TIMP1TLR1TLR2TLR3TLR4TLR6TLR9TNFTNFAIP3TNFRSF10ATNFRSF10BTNFRSF1ATNFSF10TNFSF14TRADDTRAF2TRAF3TRAF6

Genes (28): CXCL8 HMOX1 ICAM1 IFNA1 IFNG IKBKB IKBKE IKBKG IL10 IL1A IL1B IL1R1 IRAK1 IRAK2 IRF1 JUN LTA LTBR MALT1 MAP3K1 MYD88 NFKB1 NFKB2 NFKBIA NFKBIE NOD1 PSIP1 RAF1
Column: CAM4-8-4417.nxml--Gene_symbol_1

Genes (27): REL RELA RELB RHOA RIPK1 STAT1 TBK1 TICAM1 TICAM2 TIMP1 TLR1 TLR2 TLR3 TLR4 TLR6 TLR9 TNF TNFAIP3 TNFRSF10A TNFRSF10B TNFRSF1A TNFSF10 TNFSF14 TRADD TRAF2 TRAF3 TRAF6
Column: CAM4-8-4417.nxml--Gene_symbol_2

Paper: PMC6675744
